Paper: PMC8327883
Source: Rummagene, which extracts columns of genes from supplementary tables. Genes are given as human symbols even where the study used another organism, and not in the table's order.

Column: MCS006089Ter.nxml--Gene
Caption: interpreted as variants of unknown clinical significance and presumed to reflect rare germline alterations (**Table 1**)  Variants identified by “profile” sequencing of lung adenocarcinomaEGFRTP53DMDKMT2DPRF1WRN
Genes (6): DMD, EGFR, KMT2D, PRF1, TP53, WRN
